Paper: PMC12067290
Source: Rummagene, which extracts columns of genes from supplementary tables. Genes are given as human symbols even where the study used another organism, and not in the table's order.

Column: pnas.2401387122.sapp.pdf-0-Hyper_methylation_in_TC-N_vs_iPSC-N
Genes (24): TMEM256, NISCH, SYNDIG1, ATG13, IL17RC, ZSWIM4, SDCCAG8, PPM1F, COL16A1, TRAF3, AP2A2, C8orf58, ATP2C2, SH3BP5, ELAVL1, EIF4G1, ITIH4, CERCAM, B3GNT2, ITSN1, EFS, EFCAB12, SEPTIN9, TAMALIN

Column: pnas.2401387122.sapp.pdf-0-Hypo_methylation_in_TC-N_vs_iPSC-N
Genes (25): SFTA2, GALNT3, CDH11, MAP1B, GMEB2, HTR2A, NRXN2, CREB5, SERTAD4, FAM78A, MIDN, IRAK1, SLC25A1, TBC1D1, MYLIP, MYOZ3, GATAD1, NDST4, RASSF3, GLT1D1, ATP9A, KIF26A, HTR7, AGA, MYBL1

Column: pnas.2401387122.sapp.pdf-1-SGSM3
Genes (29): ARMC9, OSGEP, NAPA, ABHD12, ENTPD6, TNFRSF10B, CNTN2, PLD3, TMEM88, SACK1E, RGS10, P2RX5, TNS2, DDX54, NTN1, SEZ6, SPIN2A, YPEL2, ARFGAP2, TJAP1, FBXO22, STON2, NELFCD, CD163, CDH23, TBC1D8, ZEB2, ZNF513, MTSS2

Column: pnas.2401387122.sapp.pdf-1-PRTG
Genes (27): SCN5A, SYT5, KDM2A, BNC2, MSL2, CNTN3, ZNF98, MST1R, PISD, GUCY1B1, GYG2, ABCA3, ZSWIM4, FBLN2, YTHDF1, TMEM276-ZFTRAF1, SS18L2, CORO1C, TCF7, RAP1GAP2, ARHGEF7, TTC9, DNAJB6, POC1B, KIFC2, GALNT4, TMEM276

Column: pnas.2401387122.sapp.pdf-2-ENSG00000285671
Genes (11): PIK3R5, CLPTM1, ANKFY1, CYFIP1, ALDOB, URB1, RBM33, CCT5, FBLN2, SYNE4, GCK

Column: pnas.2401387122.sapp.pdf-2-ENSG00000265015
Genes (8): ATG16L2, CSPG5, CS, UNC5D, FBXW7, CDC25B, TSPAN17, SMG9

Column: pnas.2401387122.sapp.pdf-3-Hyper_methylation_in_TC-N_vs_iPSC
Genes (18): OR14A16, TBX1, CACNB3, AP2A2, P2RX5, ADA2, RASGEF1A, PAX8, LCP2, ABHD17A, CD6, GATA3, EFS, SPNS2, ZSWIM4, MYCN, DLG4, SLC25A42

Column: pnas.2401387122.sapp.pdf-3-Hypo_methylation_in_TC-N_vs_iPSC
Genes (17): TNFRSF19, RAPGEF5, NLGN3, TMEM121, FRMD4B, CDH11, CELF2, BST2, BIN1, MAP2K3, YWHAZ, TBC1D1, LIG1, NDST4, NTRK2, PLEC, PRUNE2

Column: pnas.2401387122.sapp.pdf-4-DLEU2
Genes (29): USP7, CROCC, RARRES1, TRIO, PPP1R16A, ANXA9, TLE5, SMTN, PLSCR1, ARHGAP22, RASGRP2, BCAT2, FBXO22, FOXP1, RALGDS, OSBPL1A, ANGPT4, MYO9B, STON2, CDH11, PLCB2, GSDME, MN1, SPIN2A, HECTD1, IFT122, SACK1E, PKP3, FGR

Column: pnas.2401387122.sapp.pdf-4-PRSS27
Genes (30): SIM2, CNOT8, PLAT, CREB5, FOXG1, BBLN, GNAS, SH3BP2, ZNF558, FBRS, RASSF1, LRRN3, SIRAL2, TPM4, TMEM134, ZNF98, ARFGEF2, NXPH3, JADE1, SPRN, SLIT3, PIK3R1, NCOA7, NPFFR1, FAXDC2, PPTC7, HTR2A, DLL4, IFT54, AGA

Column: pnas.2401387122.sapp.pdf-5-MYH7B
Genes (16): TMEM88, RNH1, PTCH1, WNT2B, RIPOR1, UTRN, CASZ1, DNLZ, WIPF1, MAP7D1, TNFRSF10B, LDLRAD4, PPP1R12C, YARS1, SEMA3E, PLD3

Column: pnas.2401387122.sapp.pdf-5-ENSG00000225806
Genes (16): TTBK2, PPM1A, GNPTG, VAMP5, ZFX, TSR3, FEZ1, LRRC75B, SHANK1, CD79A, GGT1, PARVA, CPE, PTPRM, MSI2, BIRC2

Column: pnas.2401387122.sapp.pdf-6-Hyper_methylation_in_iPSC-N_vs_iPSC
Genes (10): SHANK1, GPC1, EIF2AK4, FSTL4, TRPM4, CCDC200, TALDO1, DTX1, MYCN, TMEM88

Column: pnas.2401387122.sapp.pdf-6-Hypo_methylation_in_iPSC-N_vs_iPSC
Genes (10): PLD3, CNTN2, ITIH4, ATP8B1, EMC1, INPP4B, ITSN1, EVC, SEPTIN9, ZNF219

Column: pnas.2401387122.sapp.pdf-7-GLT1D1
Genes (24): CARMIL2, METTL16, NR1I2, CRIM1, LKAAEAR1, ANO9, CACNB3, ANKRD11, CRIPTO3, CREBZF, SLC67A1, NLGN2, ZFYVE28, IL1RAP, SEMA3E, SEMA5B, CHFR, PLCD3, TRIM74, PEX10, TRAF3, ABHD17A, ZNF696, CPT1C

Column: pnas.2401387122.sapp.pdf-8-LCK
Genes (8): SPATS1, TNNT1, RGS3, PSMA8, TRIM59, PGGHG, TNRC18, TRAPPC5

Column: pnas.2401387122.sapp.pdf-8-NXN
Genes (19): GABBR2, RNF31, GSS, PRCD, CRTC3, HDLBP, MSI1, KIF1A, DYNC1H1, MAML1, MARK1, ANKFY1, PDLIM4, ELAVL1, SHROOM3, CHRNA1, SYNE1, ZEB2, RABGAP1L

Column: pnas.2401387122.sapp.pdf-10-ENSG00000249388
Genes (28): HOXA4, NSD1, MYO10, BCORL1, C1orf21, AGAP3, CHN2, SELENOP, IFI16, AGAP2, TBC1D1, LRRC4, NFE2L1, PTPRR, SLC44A2, PTCH1, ANTXR2, TSPAN31, ANK3, SOX10, LTBP4, NAV2, DPY19L3, RTKN, GCNT2, HOXB2, MAP4K1, MTA3

Column: pnas.2401387122.sapp.pdf-11-ENSG00000286802
Genes (35): TRIM10, RINL, MFNG, CCR4, DENND2D, SEPTIN1, BPI, TNS1, ZYX, TRIM22, CORO1A, CD226, ELMO1, TRIM15, GBP5, ZAP70, SLC2A1, SLC38A10, NIBAN3, SH2D1A, TSPAN14, PVRIG, GRK6, PACS1, GGA1, SLC7A6, FERMT3, STAG3, PDLIM2, RPS6KA1, ADGRG1, PIP4K2A, CYTH4, CHI3L2, CTNND1

Column: pnas.2401387122.sapp.pdf-11-MIR4785
Genes (29): TCF7L2, PRRT1, ZNF385A, BAIAP2L2, PTPRD, KCTD15, RUSC2, WNT5B, ZNF281, SLFN12L, VANGL2, PPT2, TTLL8, PTGR3, RGS3, SPAG9, CTNND1, HOXB3, LHX6, RBMS1, B3GNT5, TVP23A, MACF1, PTPRG, EHMT1, RFX8, FBXO17, PARD3, RPS6KA3

Column: pnas.2401387122.sapp.pdf-13-Hyper_methylation_in_T_cell_vs_iPSC
Genes (21): ANKUB1, SYNJ1, RARA, EHBP1, RGS3, KAT7, DCTN1, MBNL3, PFN2, LARP7, CFAP298-TCP10L, NSD1, TNFRSF12A, CHFR, CFAP298, PRICKLE1, KCNN4, CRIPTO, TRIM24, DIAPH1, BCL3

Column: pnas.2401387122.sapp.pdf-13-Hypo_methylation_in_T_cell_vs_iPSC
Genes (23): DIP2A, IGFLR1, LAMA2, CD69, SLC20A2, MRTFA, FOXP1, BST2, GIMAP6, MVB12A, MME, CLEC2D, BTLA, EVI2B, PPAN, IRF1, XRCC1, PPAN-P2RY11, CD37, NFKB1, GRK6, NUB1, ARHGAP26

Column: pnas.2401387122.sapp.pdf-14-ENSG00000283877
Genes (30): AGAP2, ZNF587B, CPSF4L, AP1S3, HOXB3, PTGFRN, TSPAN31, DDR1, PTMS, POU5F1, AFF3, DOK1, FLI1, MAB21L2, SLC66A2, BPTF, OAZ2, MEIS1, DNMBP, CLDN19, INSYN2B, TJP2, NHSL3, LRBA, IFI16, IGFBP6, LOXL3, NFE2L1, ANXA2R, GSTO1

Column: pnas.2401387122.sapp.pdf-14-PIK3CG
Genes (28): ICOS, SAG, LAIR1, MPHOSPH9, SH2D1A, ACTB, CD247, FAM107B, CCR7, TRAF3IP3, S1PR4, UXS1, SLAMF6, TESPA1, TG, TPRG1, ERAP2, ARHGAP15, GPR174, NFATC2, EIF4ENIF1, DGKD, MIDN, LIMD1, TMEM229B, SPON2, PPFIA1, SLC12A8

Column: pnas.2401387122.sapp.pdf-15-HOXA-AS3
Genes (9): PRKD2, HOXA3, SH2D3C, CP, ADA2, NAV2, EHBP1L1, FIGNL2, ANK3

Column: pnas.2401387122.sapp.pdf-15-PACS1
Genes (13): WDR83, GPR107, TSPAN14, LEPROTL1, ARHGDIB, SPATA13, CYTIP, SUCLG2, MAN2B1, DPF1, MYH9, RUNX1, TRABD
